Paper: PMC5342713
Source: Rummagene, which extracts columns of genes from supplementary tables. Genes are given as human symbols even where the study used another organism, and not in the table's order.

Column: oncotarget-07-74931-s002.xlsx-A_-_ChIP-seq_data-up_in_expression_and_H3ac
Caption: to the solvent control (881 loci increased in pan-H3ac, 8026 loci decreased in pan-H3ac) (**Supplementary Data S1A**)
Genes (16): DNAJB1, LFNG, SLC9A1, CRABP2, DLX3, H2AC25, KRT8, SLC2A14, BAIAP2, MKNK2, SH2B3, REEP6, MAST3, LMTK3, MAP1LC3A, EEF1A2

Column: oncotarget-07-74931-s002.xlsx-A_-_ChIP-seq_data-down_in_expression_and_H3ac
Caption: to the solvent control (881 loci increased in pan-H3ac, 8026 loci decreased in pan-H3ac) (**Supplementary Data S1A**)
Genes (81): ZC3HAV1, BCL11B, SEPHS1, CYB5R2, TRMT5, TMTC1, FGF13, UBE2Q2, CDO1, TMBIM4, U2AF2, RCC2, RBPJ, PHLDA3, ITGB5, LBH, KCTD15, NQO1, RAB34, NUDT15, ZMYND11, IGF1, SLC39A1, SCGB3A2, DCTD, ADAMTS9, TSHZ3, LANCL2, SH2D4A, RAB15, ALYREF, SMCO4, GTF3C6, NUAK1, DCTN5, MAPK13, YAP1, HCFC1, KCNIP4, EDN1, PDPN, SMAGP, LRRC41, RCN1, ADI1, FAIM, TRIM2, NR2F6, CNR1, IFNGR2, TRIB3, RBPMS2, MSC, TEAD2, GMPR, ABHD12B, MTA3, TCL1B, DPPA4, DHRS3, SCRN1, BRPF3, PITX1, ARID1A, EFEMP1, NSMAF, DAZAP1, EGFLAM, TCEA1, SPRY4, TRIML2, WSB2, ARHGAP23, ZNF532, MACROH2A2, TMEM64, KYNU, ZSCAN10, RBM24, CAP2, SERPINH1

Column: oncotarget-07-74931-s002.xlsx-B_-_Sort_8h-Unnamed_0
Caption: to the solvent control (881 loci increased in pan-H3ac, 8026 loci decreased in pan-H3ac) (**Supplementary Data S1A**)
Genes (69): DHRS3, NPAS1, GPR162, NXF1, RGS16, INPPL1, AVPI1, SEPHS1, H2AC25, SYT11, NDRG4, ODAD3, C1QL4, REEP1, MT1H, DLX3, RHOB, SCML1, ZCCHC12, PCYOX1, KLHL29, PUF60, CBX4, ELAVL3, UBE2L6, CRABP2, H4C14, RAP1GAP, H2BC21, VAMP1, TOX2, DYRK1A, SYTL2, FZD9, TRIML2, CCN2, TXNIP, ESRRG, LFNG, GNAI2, C7orf57, NPTX2, ADAM15, H2AC6, SLC16A3, TMEFF2, ADRB2, TUBA4A, EDN1, DHRS2, HOXC6, CRACR2B, RPRML, SH2B3, PRPH, HEBP1, LMTK3, HSPA2, VASN, RGL1, ADNP, GADD45B, MSC, CRISPLD2, CCDC102A, ABCB9, H2BC5, FOS, RAB11FIP1

Column: oncotarget-07-74931-s002.xlsx-B_-_Sort_8h-Unnamed_3
Caption: to the solvent control (881 loci increased in pan-H3ac, 8026 loci decreased in pan-H3ac) (**Supplementary Data S1A**)
Genes (90): PPP1R3C, LRRC32, DHDH, NDRG4, CALB2, ATP1B2, GTF2B, ZFP36, JADE2, ANGPTL4, SLC8B1, PHLDA1, ZCCHC12, BHMT, DNAJB1, VCX3A, ASMTL, TENT5C, ELAVL3, RGL1, ID2, NUAK1, CEBPA, DHRS2, VASN, SYT11, EVI5L, IRF8, MAL, ATF3, PLIN4, CCN2, RND1, CRISPLD2, EGR1, CCNA1, RPRM, TESC, HSPA2, ELF3, IGFBP3, MAFB, PPRC1, FZD9, GADD45B, HES6, VCX3B, EFNB2, CDKN1C, SPRY2, TNFSF9, H1-0, LMTK3, RASD1, VCX, ZIC2, H2AC6, AFMID, PMEL, HSPA1A, ADRB2, DUSP1, SERPINI1, TMEM100, PLK5, RGS16, WDR47, SLC16A3, LFNG, ADNP, DDIT4, FLRT3, CABYR, PRICKLE1, NPTX1, NODAL, TUBA4A, SOX3, SOX8, SLC9A1, SLC13A5, NEFM, SERTAD1, H2BC5, DDIT4L, ARL4A, NXF1, TUFT1, CHGA, NPTX2

Column: oncotarget-07-74931-s002.xlsx-B_-_Sort_8h-Unnamed_6
Caption: to the solvent control (881 loci increased in pan-H3ac, 8026 loci decreased in pan-H3ac) (**Supplementary Data S1A**)
Genes (56): LFNG, STC1, RGS16, TUFT1, INSIG1, SOX8, ID2, THBS1, RRAD, MKNK2, RASD1, FOS, CCN2, VASN, TOX2, ZFP36, TNFSF9, NPTX1, SLC30A3, TNFRSF10B, CDKN1C, ZCCHC12, KRT19, HES6, DLL1, PEG10, ANGPTL4, SGK1, NPTX2, CRABP2, DUSP1, BHMT, RHOB, CDKN1A, TENT5C, DHRS2, DNAJB1, DNALI1, FAM43A, PDE4B, SERPINE1, SERTAD1, VGF, CRISPLD2, SOX18, SOX3, GADD45B, PLK5, CHGA, IER3, HSPA1B, SHISA2, PRDM14, HES2, ENC1, ARC

Column: oncotarget-07-74931-s002.xlsx-B_-_Sort_8h-Unnamed_9
Caption: to the solvent control (881 loci increased in pan-H3ac, 8026 loci decreased in pan-H3ac) (**Supplementary Data S1A**)
Genes (41): IER3, GPD1L, DHRS2, TNFSF9, REEP6, DNAAF3, HEBP1, RAP1GAP, GRAMD2A, EHD1, MICB, CDR2L, PLA2G15, IRGM, LMTK3, ECI2, GSDME, MKNK2, TCEAL1, TUBB3, JPT1, SEZ6L2, LACTB, MPC2, HSPA1A, HCFC1, TUBB2A, FUCA1, NDRG1, TSPAN13, MXD1, NXF1, FOS, GADD45B, RHPN2, FAM107B, DACT3, ABCB9, H1-0, PMAIP1, GPC2

Column: oncotarget-07-74931-s002.xlsx-B_-_Sort_8h-Unnamed_12
Caption: to the solvent control (881 loci increased in pan-H3ac, 8026 loci decreased in pan-H3ac) (**Supplementary Data S1A**)
Genes (46): AVPI1, HAS2, PBDC1, LFNG, TUBA4A, MT1X, LMTK3, HOXC8, FGF2, IFIT1, ADRB2, CRACR2B, ST3GAL5, TNFRSF19, RCAN1, CRISPLD2, RGS2, CKB, EMX2, XBP1, ACTC1, HSPA1B, STC1, H1-0, STARD5, CPA4, FOS, TUBB2B, RGL1, S1PR1, CDO1, TENT5B, TNFRSF12A, RHPN2, TOX2, F3, TUFT1, LMCD1, HSPA2, IER3, VEGFC, TNFAIP6, BCAR3, HSPA1A, S1PR3, DACT3

Column: oncotarget-07-74931-s002.xlsx-B_-_Sort_8h-Unnamed_15
Caption: to the solvent control (881 loci increased in pan-H3ac, 8026 loci decreased in pan-H3ac) (**Supplementary Data S1A**)
Genes (57): HMGB2, RGS2, SMAGP, PBDC1, LMCD1, CBR3, TLE4, NR2F2, H1-0, TUFT1, CCDC9B, CCL2, TBX3, SPRY2, LMTK3, DKK1, IL7R, TBX2, TNFRSF12A, TUBB2B, HBA2, HOXA10, SUV39H1, RAB11FIP1, LPAR1, OXTR, RCAN1, SSTR1, RCC2, TLCD3A, STC1, PRRX1, KANK1, NEXN, HSPA2, MEIS2, FGF2, RGMB, MKX, BCAR3, EVA1A, SPHK1, INA, PLAU, ADNP, DACT3, RIN2, TGFB1I1, KEAP1, TNFRSF11B, FST, NFKB1, SYDE1, VEGFC, PPRC1, WNT5A, MACIR

Column: oncotarget-07-74931-s002.xlsx-B_-_Sort_8h-Unnamed_18
Caption: to the solvent control (881 loci increased in pan-H3ac, 8026 loci decreased in pan-H3ac) (**Supplementary Data S1A**)
Genes (11): HAS2, TENT5C, HSPA1A, PPP1R3C, TUFT1, RGS2, SOX2, CRISPLD2, TUBB2B, BAMBI, ARL4A

Column: oncotarget-07-74931-s002.xlsx-B_-_Sort_8h-Unnamed_21; oncotarget-07-74931-s002.xlsx-C_-_Sort_16h-Unnamed_18
Caption: to the solvent control (881 loci increased in pan-H3ac, 8026 loci decreased in pan-H3ac) (**Supplementary Data S1A**)
Genes (123): HBA2, S1PR3, GFPT2, CPA4, BEX2, ROPN1L, NR2F2, EPAS1, JPT1, ADRB2, PMEL, DHRS2, RIN2, GPRC5A, DACT3, NEXN, HSPA1A, SERPINH1, MT1X, ELOVL3, PBDC1, CKB, NRP1, NEU1, ARL4A, TUBB2A, LMTK3, BCAR3, CFD, SPHK1, NEFM, FABP4, MT1G, CRISPLD2, FGF2, FOS, PDGFRA, BAIAP2, INSIG1, BAMBI, RAB11FIP1, HES6, RGS2, TENT5C, FOSL1, ARHGEF3, CCL20, FZD9, AIF1L, DNAJB1, SCG2, SERPINI1, FRMD4A, ANGPTL4, CGNL1, LMCD1, TGFB1I1, CCND1, PLAU, BIRC3, REEP6, HAND1, ESM1, SLC30A3, EVA1A, VGF, NRIP1, GSKIP, MKNK2, TUFT1, SH3GL3, OXTR, ZCCHC12, NDRG1, PTGER4, GLRX, RASD1, TNFSF9, TUBA4A, HOXB2, NNMT, FOXD1, HAS2, PI3, CXADR, ASMTL, ELOVL4, IL11, FGFR3, AKR1C3, ADTRP, TUBB3, TSPAN9, HOXB5, ATG2A, FST, DNAAF3, IGFBP3, TRIM8, SLC9A1, THBS1, CSRP2, KRT34, INA, EFNB2, CRACR2B, HSPA2, HOXC6, RHOB, ALDOC, TMEFF2, HMGB2, TUBB2B, TNFAIP6, HES4, ACBD7, PPP1R3C, VEGFC, IMPA2, NHERF1, NPPB, NTN4, TENT5B

Column: oncotarget-07-74931-s002.xlsx-C_-_Sort_16h-Unnamed_0
Caption: to the solvent control (881 loci increased in pan-H3ac, 8026 loci decreased in pan-H3ac) (**Supplementary Data S1A**)
Genes (287): NUAK1, GNAI2, FOS, TMEM98, RAP1GAP, SH2D4A, ZNF69, H4C15, MSRB1, H2BC5, NPTX2, ZMYND11, ID2, ST6GALNAC3, NAP1L5, SMCO4, RPRML, ANXA3, TMTC1, PNPLA8, BCL11B, TOX2, HELZ2, H2AC25, SPRY4, DAZAP1, DCPH1, IER5, CYB5R2, ZCCHC12, TEAD2, DCTN5, SCML1, TRIP6, ZNF483, DNAAF3, NUDT15, YAP1, NEFH, KLHL29, SPP1, TRIM2, BAIAP2, SHD, SYTL2, H2BC21, INPPL1, HES6, HSPA2, PUF60, RGS16, ACSL3, CREG1, NQO2, NKD2, NXF1, H1-2, ZSCAN10, HBA2, ATF3, IFI6, PFKFB3, KRT19, ZFP36, CYB5R1, TSC22D1, TRIM8, ADI1, RANBP1, SLC1A5, ELOVL5, C1QL4, STAT1, WSB2, MT1H, KYNU, TMEM64, PLEKHB2, SERPINH1, GPC2, TNFRSF10B, ATN1, CCN1, VENTX, MIMS2, MACROH2A2, GTF2IRD2B, ANKRD30A, H3C8, ADAMTS9, CDK2AP1, RAB15, RHOB, UBE2Q2, CBX4, ZSWIM6, SERPINI1, MKNK2, ANKRD1, PTGR2, CHRNA5, CSAD, ZNF532, GPER1, GFOD1, LIPA, EEF1A2, MYC, ZNF669, SLC2A14, ADAM15, DLX3, TIMCC, PHLDA3, SLC29A4, SCGB3A2, DUSP1, NSMAF, HSPA1B, CRABP2, GAMT, NPAS1, ZHX2, B2M, CDKN2D, MIGA1, MAST3, RBM24, CLDN10, INAVA, VAMP1, RBPJ, ZNF280A, TRIB3, HNRNPH3, DHRS3, PMEL, MTA3, KCNIP4, EDN1, PITX1, TAGLN, HCAR1, AAMDC, DNAJB1, NEFM, LBH, H2AC6, SEZ6L2, CDO1, PRODH, FUCA1, DDIT4, CKB, FAIM, ARHGAP23, LANCL2, SEPHS1, RGS10, KIFC2, RAB24, IFNGR2, FAR2, EFEMP1, H3C4, NPC1, KCTD15, RCN1, LRRFIP1, H2AC11, U2AF2, TUBA4A, MAP1LC3A, ATG2A, NDRG4, DHRS2, HCFC1, CCN2, ARID1A, GRIPAP1, BRPF3, LRRC41, CRISPLD2, FZD9, UBE2L6, RAB34, RGS2, NQO1, ZC3HAV1, TSHZ3, FCAR, HNRNPUL1, TNFSF9, XRCC2, MSC, GADD45B, AVPI1, STC1, TCEA1, CCDC102A, ELF3, SCRN1, MT2A, REEP6, KIF1A, SH2B3, ASMTL, RGL1, CITED2, SLC39A1, TYMS, NR2F6, ODAD3, H4C14, DHDH, PDPN, DCTD, GINS4, GTF3C6, ABCB9, CNR1, ADRB2, INSIG1, NANOG, ARHGAP28, GMPR, RBPMS2, CFAP74, ARL4A, BHMT, MBTD1, MT1E, ELAVL3, MYLIP, FLRT3, H3C7, NEU1, WIPI1, BLVRB, TMEFF2, SMAGP, STMN2, HDGF, COTL1, LMTK3, GPX2, LFNG, RCC2, SYT11, PCYOX1, NPL, FGF13, TRIML2, CAP2, ABHD12B, PRPH, TMEM178A, CCBE1, MAPK13, DPPA4, SEMA3E, TMBIM4, ITGB5, HBQ1, TRMT5, MINDY1, MAFB, LZTS1, SUMO3, HMGN2, ALYREF, SLC9A1, TSPAN7, JUN, BCL6, POLR3GL, TCL1B, IGF1, GADD45A, ENPP2, VASN, ATF5, ANKRD20A1, KRT8, EGFLAM, TXNIP, SHROOM4

Column: oncotarget-07-74931-s002.xlsx-C_-_Sort_16h-Unnamed_3
Caption: to the solvent control (881 loci increased in pan-H3ac, 8026 loci decreased in pan-H3ac) (**Supplementary Data S1A**)
Genes (253): H2BC5, RND1, RHBDD2, ARL4A, FZD9, TMEM100, IL11RA, C12orf60, DNAJB1, RGL1, IFI30, RMC1, H2AC18, RRAD, MTA3, GAST, CALB2, CDKN1C, ID2, TRPM4, HCFC1, EVI5L, H4C15, FAR2, SEPHS1, FOS, PDZD4, ATG2A, SHD, NPY, GCH1, SPANXB1, HSPA1B, IGFBP3, DUSP1, PEG10, NQO2, IFI6, H4C8, NDRG1, CDX1, PLIN4, VGF, TNFAIP6, CRISPLD2, PLXNB3, CCN1, ZMYND8, TRIML2, PITPNC1, RAB34, LHFPL4, TUFT1, BHMT, VCX3A, ARC, PDPN, H2BC21, ADM, ETV4, SERTAD1, TXNIP, ZMYM6, MAP1LC3A, DPYSL4, HES6, IER5, SLC9A1, DHDH, ARID1A, SH3GL2, RBMX, RPRM, IRF7, CDKN2D, ASMTL, RHOB, INSIG1, C2CD4B, ZFP36, SYT11, YJEFN3, H2AC6, ATP1B2, DDX43, PPP1R3C, VCX3B, TNFSF9, EHD1, BIK, PLA2G15, LGALS7B, NUDT15, CEBPA, STAT1, MB21D2, NPC1, NODAL, SCX, ZCCHC12, DAZAP1, KRT86, RGS2, HES2, RASD1, H2AC20, GAGE2B, ANKRD20A1, KLF2, S100A6, NEFM, GADD45A, POLR3GL, CITED2, ATF3, H3C7, RBPMS2, SLC16A3, IER3, CTSV, ZSCAN10, HAS3, RIMKLB, ZMYND11, BRDT, NDRG4, CYP1A1, AAMDC, ACOX2, PMM1, CRYBA4, TENT5C, CUL1, ALAD, ZNF280A, EGR1, CCN2, CDK6, GADD45B, H3C8, NTS, JADE2, LARP1, CCND2, SPANXA1, CCNA1, LMNA, STAG2, DNAH3, SLC8B1, GLRX2, SMAGP, TESC, EFNA1, ELF3, CT47A7, ADRB2, AFMID, H2AC25, MKNK2, ERN1, H1-2, HSPA2, TAC3, AHNAK2, PAGE4, ZC3HAV1, H3C4, TMT1A, CTDSPL, MAFB, SERPINE1, CDK2AP1, ANGPTL4, SLC25A4, CRYM, LGALS1, HBA2, RGS16, NSMAF, ELAVL3, DHRS2, VCX2, PLPP3, PMEL, CCR7, TGM2, CBR3, VSNL1, RANBP1, IRGM, SPANXA2, NPL, KRT19, SOX3, RCC2, GDF3, TIMP4, SACK1D, FAM162B, IGF2BP2, ALPG, CD24, IGDCC3, H2AC19, CORO1A, MYC, DPPA4, HAP1, HSPA1A, ZIC2, CHGA, NCKAP5L, NEU1, CABYR, DDIT4L, H2BC11, ADAM15, MSX1, CSRNP2, NPTX2, PLK5, MST1, VCX, VASN, CDC25B, NMUR2, SLC30A3, FOXN3, H4C14, LRRC41, PARP8, CYP2S1, LMTK3, H1-0, SERPINI1, RAP1GAP, IRF8, C9orf85, INA, THBS1, TUBA4A, ENPP2, ARHGEF35, RCN1, LRRC32, H3C10, PIGH, LRP8, LFNG, DYRK3, BAIAP2, NXF1

Column: oncotarget-07-74931-s002.xlsx-C_-_Sort_16h-Unnamed_6
Caption: to the solvent control (881 loci increased in pan-H3ac, 8026 loci decreased in pan-H3ac) (**Supplementary Data S1A**)
Genes (244): TCN2, CCNA1, AGAP3, SERTAD1, TNFAIP6, CABYR, RTKN, RCC2, CCN1, HAS3, ANP32B, ZFP90, STMN2, UBE2Q2, SEMA4D, TXNIP, SDC4, RCN1, GLIPR1L1, MKNK2, NLGN4X, TUBB3, NDRG4, HOXD1, CITED2, H3C2, USP44, PLK5, CAVIN3, BAIAP2, CYP26A1, SINHCAF, CHGA, FTL, TRIP6, GDF3, HSPA1A, RAE1, DISP3, HBA2, TRIML2, TUFT1, SOX3, CBS, SHISA2, STAG2, RND1, PHLDA2, NAE1, MYLIP, CDKN1C, WDR74, ZSCAN10, IER3, TFPI2, VASN, ALPL, PTPMT1, ZNF423, METTL1, TUBB4B, PDE4B, RHOB, ARID1A, SLC7A5, CRYM, ASH2L, BEND3, NPTX2, TRIP13, NEFM, SP5, STC1, SGK1, COMMD7, R3HCC1, ZFP36, DNAJB1, GTF3C6, CERS2, SERPINI1, SLC9A1, NSMAF, NEU1, DPPA4, SERPINB9, H2BC21, HES2, ZMYND11, PODXL, PLPP3, H1-2, DNMT3B, IRGM, MRPS35, NPTX1, PON2, VGF, TENT5C, TNFRSF10B, IFNGR2, NANOG, RPL3L, RBPMS2, PFN2, C9orf85, OAT, SERPINE1, NNAT, FOS, INPPL1, GFPT2, MTHFS, THBS1, C1S, PPRC1, LFNG, MACROH2A2, HMGN4, ARC, LGALS1, LRP8, ZMYM6, PDZD4, PBDC1, CDX1, NR2F6, NXF1, GCH1, SNX5, TOX2, SELENOP, PTBP2, ZNF462, PRDM14, CSRP2, RGS2, FAM120A, ID2, DHRS2, EMG1, POLR3G, TUBA4A, GART, BHMT, MSX1, MAP2K3, SEPHS1, CDK2AP1, KIF21A, GATD3, PMEL, MB21D2, MCM5, GADD45B, LARP1, H3C7, H4C8, PTH1R, ZCCHC12, USP13, ECPAS, CCN2, DHRS7, RRM2, TIMCC, DEPP1, TMEFF2, DNAH3, BMPR1A, BCAT1, CDCA7, DLL1, NR1H4, H3C10, DUSP1, CRABP2, SLC5A6, FAM43A, CCR4, SLC22A23, ATP6V1H, CTPS1, PYM1, ANGPTL4, BCL11A, SLC27A3, TEAD2, REPIN1, PTMS, SCGB3A2, ATF3, CDKN1A, PDPN, CTPS2, HES6, SAT1, H2AC8, PLIN4, SERPINE2, DRAXIN, KRT19, SEMG1, TNFSF9, RPL39L, SUMO3, H4C5, PROM1, SYN1, LRRN1, MYCN, INSIG1, VCAN, NTS, CRISPLD2, ARRB1, DERA, TMT1A, DIS3L, HCFC1, CCR7, MT2A, HSPA1B, TIMP4, SLC16A9, RPRM, CLEC4C, NCKAP5L, SLC29A2, MLLT11, RASD1, IGF2BP3, LIN28B, GJA1, H2AC11, PEG10, NPC1, HDGFL3, ACSBG1, EIF4B, PAK1, EWSR1, CUL1, ATP1B2

Column: oncotarget-07-74931-s002.xlsx-C_-_Sort_16h-Unnamed_9
Caption: to the solvent control (881 loci increased in pan-H3ac, 8026 loci decreased in pan-H3ac) (**Supplementary Data S1A**)
Genes (217): FYB1, CDR2L, FAM53C, BAMBI, SLC29A4, CLEC16A, ABCB9, SPSB3, ANXA8, ELOVL6, PLXNA3, VGF, PLEKHH3, IRX4, MXD1, TUBA4A, CAB39L, NARF, IER3, MIDN, DPPA3, NSMF, ATG2A, SELENOM, ISM2, DHDH, BAIAP2, NQO2, ACBD7, DNAJB1, KRT8, ZMYND11, CEP85, TCEAL1, ASAP1, CAP2, LACTB, ID1, SEZ6L2, HSPA1A, IRGM, MKNK2, GMCL1, LGALS1, PIM2, VGLL1, MPC2, VAMP1, GNAI2, C1QTNF6, SAT1, KLF2, YAP1, FUCA1, GRIN1, STC1, VASN, MT1X, GRAMD2A, RHPN2, GCDH, FAM107B, TYMS, CCN2, DENND3, ARID1A, CPD, EHD1, SPTSSA, GNE, SCML1, SHISA5, ACSL3, CDC42EP2, LCP1, ATF3, DNMT3L, ULK1, NFKB1, ITPRIPL2, ATP6V1B1, ISG15, IRF8, SLC7A7, FZD4, JUN, RNASET2, NOTCH1, RCN3, ADI1, CGNL1, ID2, HEBP1, EFNB2, TPRG1L, TM7SF2, H2BC5, FERMT1, HDGF, CCDC28A, MFGE8, SPATA2L, LTA4H, DNAAF3, TPM1, SLC25A23, PLA2G15, DUSP1, TNS3, CDKN1A, IDI1, OLR1, KANK4, DDIT4, CRYBA2, LMTK3, APAF1, ZDHHC11, NSMAF, MT1G, PRPH, RXRA, FBXO33, CAPN12, GPC2, GSTM2, ASMTL, MTHFS, TCN2, TUFT1, IFI6, SYT11, NEU1, INSIG1, GPD1L, ZNF280A, PITX1, ACOT7, MT1A, ANXA8L1, GADD45B, RIMS3, PPARG, ALPG, SLC29A2, SMYD2, RTN4, PMEL, SERPINE1, MT2A, RRM2, CLEC1A, TMEM205, CBX4, REEP6, TENT5B, SLC26A6, FST, STAG2, SEC14L4, KIF1B, TUBB3, ECI2, CSF1R, H1-0, NPC1, GSDME, IL17D, ROPN1L, FAIM, ADARB1, CRISPLD2, CHKA, ALDOC, NXF1, LYPD3, AAMDC, UBE2Q2, RCN1, RAP1GAP, TPMT, MICB, ELF3, PBDC1, SLC7A4, NDRG1, MTURN, DHRS2, SOX15, GTF3C6, SLC9A1, G6PD, MAP1LC3B, ZFP36, SELENOP, MXD4, CDKN2D, FOS, UBE2J1, H2AC25, ID3, SHD, FHL2, DCTD, SMAGP, TUBB2A, DACT3, ATF5, MT1H, ADGRG1, LIN28A, LMNB1, CGA, TNFSF9, CUL1, CAPN5, RHOB

Column: oncotarget-07-74931-s002.xlsx-C_-_Sort_16h-Unnamed_12
Caption: to the solvent control (881 loci increased in pan-H3ac, 8026 loci decreased in pan-H3ac) (**Supplementary Data S1A**)
Genes (130): EMX2, NNMT, EVA1A, CCNB1, NDC80, PCDH18, CDC20, RGS2, CXCL12, RIN2, AURKA, GAS1, FLG, RAB11FIP1, ENPP5, DNAJC9, ODC1, RAD51AP1, WNT5B, KIFC1, FOS, IRX3, XBP1, HSPA2, SERPINB2, LPXN, MT1G, HES6, RNFT2, LMTK3, STC1, TNFRSF11B, KRT19, CYP1B1, H2BC21, CCDC9B, NEXN, F3, UHRF1, OXTR, PARD6A, DHRS2, IER3, TUBB2B, ITPRIPL2, BCAR3, PBDC1, KIF20A, BAIAP2, CDCA3, DNAAF3, ATOH8, TUFT1, SLC30A3, CDCA8, RHOB, MEIS2, PBK, TNFRSF12A, DIRAS3, HDAC3, REEP6, HS3ST3A1, TM2D2, DOCK10, HMGB2, RCAN1, CPA4, FGF2, MT1F, TNFAIP6, CBR3, CCNA2, MLKL, ROPN1L, GPER1, TGFB1I1, ADRB2, TRIM8, NRP1, FBXO5, SLC25A4, SCG2, PEG10, MKNK1, TMEFF2, AURKB, NFKB1, CYFIP2, TPMT, NCAPG, FAM180A, MT1X, SH3GL3, UBE2C, CCNB2, CENPA, SLC2A3, CDCA5, TNFSF9, TM7SF2, ASPM, ASMTL, HOXC8, PODXL, TNFRSF21, VEGFC, HAS2, IFNGR2, CRISPLD2, H2BC5, HOXB2, CMTM3, CKB, CDO1, MT1H, SYNC, KLF6, INA, ODAD3, HJURP, LPAR1, GTF3C6, LRRC41, TYMS, RBMX, PRRX2, CLMP, ACTC1, PRRX1

Column: oncotarget-07-74931-s002.xlsx-C_-_Sort_16h-Unnamed_15
Caption: to the solvent control (881 loci increased in pan-H3ac, 8026 loci decreased in pan-H3ac) (**Supplementary Data S1A**)
Genes (173): RAD51AP1, MT1F, ODC1, ZMYND11, PRRX2, HSPA1A, YAP1, NFKB1, CYP1B1, DNAJB1, RIN2, CNRIP1, PCDH18, ZCCHC12, SGK1, TRIP6, MT1H, HNRNPAB, RBMX, CCDC9B, MLLT11, INA, CRACR2B, DUSP1, CDCA8, TIMP3, SIRPA, LMCD1, SLC30A3, DHRS2, INSIG1, RHOB, SERPINH1, NRP1, TRIOBP, PITX1, TNFRSF11B, PLPP3, CFAP95, CTHRC1, PPP1R3C, SPHKAP, BEX2, RAP1GAP, NDRG1, BEX1, PNPLA2, AURKA, GCDH, LMTK3, CYFIP2, MSANTD3, EMP3, STC1, ZMIZ2, CENPA, CCNA2, UHRF1, NEU1, DACT3, USB1, PBDC1, PHF19, SPOCD1, PLAU, FST, EVA1A, HEYL, TRIM8, TNFRSF12A, CBR3, CKB, JPT1, OXTR, LPXN, VGF, TUFT1, ADRB2, TUBB2B, TMEFF2, ZFP36, NSMAF, TGFB1I1, SCG2, HSPA2, NEXN, HMGB2, FBXO5, DOCK10, MEIS2, FAM111A, SLC2A3, ALDOC, SSTR1, TSPAN13, MKNK2, H2BC5, HES6, CPA4, DNAAF3, TXNIP, H2BC21, TSHZ1, TLCD3A, HSPA1B, ALPK2, FUCA1, COL5A2, UBE2Q2, REEP6, SREBF1, SHROOM3, COL3A1, MEIOB, NHERF1, LPAR1, SLC25A4, TBX2, IL7R, PARD6A, XBP1, HJURP, PEG10, LRRC20, GTF3C6, CFD, IER3, WNT5B, RAB11FIP1, TM7SF2, AIF1L, PDGFRB, CLMP, GPX7, ANKRD1, PHF11, FLNB, KLF2, SAT1, PMEL, RAB3IP, ITPRIPL2, PTGS2, BAIAP2, CMTM3, ANP32B, ARHGAP22, MT1G, HBA2, TPMT, ASMTL, GPRC5A, TYMS, NNMT, NXF1, FGF2, KIF23, SOCS2, MT1X, UBE2C, VEGFC, ROPN1L, CCND1, CRISPLD2, IGFBP3, MKX, H4C14, CXCL12, DAB2, TFPI2, PRRX1, NRIP3, CCN2

Column: oncotarget-07-74931-s002.xlsx-D_-_common_T_2_N_J_8-16h-8h
Caption: to the solvent control (881 loci increased in pan-H3ac, 8026 loci decreased in pan-H3ac) (**Supplementary Data S1A**)
Genes (26): ATF3, TNFSF9, MKNK2, VASN, DHRS2, ID2, INSIG1, SLC9A1, NSMAF, ZFP36, NPC1, ZMYND11, NEU1, RHOB, DUSP1, CCN2, PMEL, GADD45B, FOS, ARID1A, DNAJB1, NXF1, BAIAP2, CRISPLD2, TUBA4A, RCN1

Column: oncotarget-07-74931-s002.xlsx-E_-_Special-Unnamed_0
Caption: to the solvent control (881 loci increased in pan-H3ac, 8026 loci decreased in pan-H3ac) (**Supplementary Data S1A**)
Genes (20): NODAL, SPRY4, DNMT3L, TCEAL1, UTF1, PRDM14, IGF1, ZFP42, SALL4, DNMT3B, BCAT1, NANOG, DPPA3, DPPA4, LIN28A, GDF3, ZIC3, YAP1, SOX17, SOX2

Column: oncotarget-07-74931-s002.xlsx-F_-_common_MPAF_ARZ_8-16h-Common_in_Fibroblasts
Caption: to the solvent control (881 loci increased in pan-H3ac, 8026 loci decreased in pan-H3ac) (**Supplementary Data S1A**)
Genes (15): LMCD1, LMTK3, HSPA2, RGS2, DACT3, TUBB2B, TUFT1, RCAN1, STC1, BCAR3, PBDC1, TNFRSF12A, FGF2, VEGFC, H1-0

Column: oncotarget-07-74931-s002.xlsx-F_-_common_MPAF_ARZ_8-16h-Unnamed_1
Caption: to the solvent control (881 loci increased in pan-H3ac, 8026 loci decreased in pan-H3ac) (**Supplementary Data S1A**)
Genes (80): TUFT1, VEGFC, PCDH18, DNAAF3, MEIS2, HJURP, HES6, LPXN, ADRB2, CDCA8, TRIM8, PRRX1, H2BC21, MT1G, LMTK3, NNMT, UBE2C, CENPA, RBMX, XBP1, ASMTL, CCNA2, CMTM3, STC1, TUBB2B, AURKA, ROPN1L, NRP1, BAIAP2, MT1X, TM7SF2, PARD6A, CXCL12, NEXN, IER3, PBDC1, PRRX2, TPMT, CBR3, ODC1, NFKB1, SCG2, UHRF1, HMGB2, EVA1A, H2BC5, TYMS, SLC30A3, FBXO5, CCDC9B, WNT5B, PEG10, LPAR1, CYFIP2, ITPRIPL2, RIN2, TNFRSF11B, SLC25A4, REEP6, INA, RHOB, MT1H, CRISPLD2, OXTR, TNFRSF12A, TGFB1I1, SLC2A3, CYP1B1, FGF2, MT1F, CLMP, GTF3C6, CPA4, DHRS2, HSPA2, RAD51AP1, CKB, DOCK10, RAB11FIP1, TMEFF2

Column: oncotarget-07-74931-s002.xlsx-G_-_common_MPAF_ARZ_FS1_8-16h-Unnamed_1
Caption: to the solvent control (881 loci increased in pan-H3ac, 8026 loci decreased in pan-H3ac) (**Supplementary Data S1A**)
Genes (35): BAIAP2, SCG2, HSPA2, ASMTL, TMEFF2, ROPN1L, CRISPLD2, HES6, NNMT, RAB11FIP1, TGFB1I1, FGF2, SLC30A3, LMTK3, REEP6, NEXN, PBDC1, EVA1A, ADRB2, DNAAF3, TUFT1, DHRS2, HMGB2, RHOB, MT1G, VEGFC, RIN2, INA, NRP1, TRIM8, OXTR, TUBB2B, CKB, CPA4, MT1X

Column: oncotarget-07-74931-s002.xlsx-H_-_common_Fib_FS1_GCC_8-16h-Common_in_FS1_and_GCC_cell_lines
Caption: to the solvent control (881 loci increased in pan-H3ac, 8026 loci decreased in pan-H3ac) (**Supplementary Data S1A**)
Genes (9): NEU1, TUBA4A, INSIG1, SLC9A1, FOS, DNAJB1, PMEL, MKNK2, TNFSF9

Column: oncotarget-07-74931.nxml--Gene
Caption: synthesis (FSS). GAPDH was used as housekeeping gene and for data normalization. See Table **2**  Oligonucleotides used in this studyAPAF1ARID1AATF3CDKN1ADHRS2DUSP1FAS / APO-1FOSGADD45BGADD45B genotyp.GAPDHHDAC1HDAC2HDAC3ID2P53RHOBSMARCA4SMARCB1ZMYND11
Genes (18): APAF1, DUSP1, GADD45B, DHRS2, HDAC2, RHOB, HDAC3, ID2, ZMYND11, ARID1A, FOS, TP53, SMARCA4, SMARCB1, ATF3, GAPDH, HDAC1, CDKN1A
